Paper: PMC12703144
Gene lists read by software from the paper's tables and supplementary files (Rummagene). Names were converted to human gene symbols, whatever the organism studied; row order is not kept.

Column: mmc1.pdf-0-Unnamed_3; mmc2.pdf-15-Unnamed_3
Genes (5): CAPN3, GFPT1, MAPT, PDLIM3, TNNT2
